Source: Rummagene, which extracts columns of genes from supplementary tables. Genes are given as human symbols even where the study used another organism, and not in the table's order.

Genes (65): AIF1, ARG1, ATG12, ATG5, BAD, BAG3, BCL2, BCL2L11, BCL6, BRAF, C4B, CD14, CD163, CD27, CD274, CD276, CD34, CD4, CD40, CD44, CD68, CD80, CD8A, CD9, CEACAM8, CLEC7A, CSF1R, CTLA4, CTSD, EGFR, EMP1, ENTPD1, ESR1, FOXP3, GBA1, GFAP, GPNMB, GZMA, GZMB, HAVCR2, HSPA8, ICOS, IDO1, IL7R, INPP4B, LAG3, MAP1LC3B, MAP2, MERTK, MET, NCAM1, NF1, PDCD1LG2, PECAM1, PLCG1, PTEN, PTPRC, S100B, SMN1, STING1, TFEB, TMEM119, TNFRSF18, VPS35, VSIR
Column: ART-77-664-s002.docx-0-GeoMX_Protein_Profiling_Panel_Probe_Lists

Paper: PMC12123257
